Paper: PMC12706144
Gene lists read by software from the paper's tables and supplementary files (Rummagene). Names were converted to human gene symbols, whatever the organism studied; row order is not kept.

Column: jmb-35-e2507025-supple.pdf-1-Unnamed_1
Genes (13): C3 SUPT20H C2 PLAC8 TBL1XR1 C4A NUCLEOLIN C5 C12orf57 C7 C6 BBS9 C9
